Paper: PMC10568250
Source: Rummagene, which extracts columns of genes from supplementary tables. Genes are given as human symbols even where the study used another organism, and not in the table's order.

Column: msad208.nxml--Gene_Name
Caption: cytokinesis 2 (DOCK2)—showed an intensification of selection in branches where viviparity evolved in Cyprinodontiformes (**table 1**)  Nineteen Genes Showing Evidence of Convergent Molecular Evolution, Positive Selection, and Which Are Expressed in Mammalian Placentas and in the Maternal Follicles of Two Poeciliopsis SpeciesCSGALNACT2DOCK2ATG9AMAML2DNERSIDT2RBM15RPL37KDM2BCKAP5DNAH7POLR3DPDE4DTRIM25CLTBSPAG1SLC7A10SNF8NAGA
Genes (19): ATG9A CKAP5 CLTB CSGALNACT2 DNAH7 DNER DOCK2 KDM2B MAML2 NAGA PDE4D POLR3D RBM15 RPL37 SIDT2 SLC7A10 SNF8 SPAG1 TRIM25
